Paper: PMC4856946
Source: Rummagene, which extracts columns of genes from supplementary tables. Genes are given as human symbols even where the study used another organism, and not in the table's order.

Column: IJBM2016-9169371.nxml--mRNA_symbol
Caption: differentially expressed genes associated with osteogenesis, cell adhesion, apoptosis, cell growth, and cell differentiation. **Table 4**  Relative expression levels of mRNAs differentially expressed among control (C), nanotexture (N), nano+submicrotexture (NS), and rough microtexture (MR) groups after 10 days of culture. FC: fold changeFCABCB9AIPL1AMICA1ATP6V0A4BTKC10orf27CD28CDX1CENPFCOL24A1CYP27B1E2F5EPB41L5ERBB3FGF1GPAMGRIN2AHSF4KDRKIAA1109LAMC3LGI1LUC7L3MAPTMECOMMMP7NANOGNCKAP1LNOTCH1NRXN1PCDHA11PCDHB10PDE3APHOSPHO1PSMD3PTPRCPTPRKRNF7SMURF2SORBS1SOX21UTRN
Genes (6): SMURF2 FGF1 PHOSPHO1 COL24A1 GAPDH NOTCH1

Column: IJBM2016-9169371.nxml--Osteogenesis
Genes (5): SMURF2 PHOSPHO1 NOTCH1 CYP27B1 CDX1

Column: IJBM2016-9169371.nxml--Cell_adhesion
Genes (12): EPB41L5 SORBS1 PCDHA11 COL24A1 FGF1 JAML UTRN NRXN1 NOTCH1 NCKAP1L PCDHB10 ERBB3

Column: IJBM2016-9169371.nxml--Apoptosis
Genes (13): RNF7 GPAM NOTCH1 AIPL1 BTK CD28 MAPT ERBB3 KDR ABCB9 PTPRC PSMD3 LUC7L3

Column: IJBM2016-9169371.nxml--Cell_growth_and_proliferation
Genes (13): KDR PDE3A CYP27B1 MECOM LGI1 E2F5 FGF1 GRIN2A PTPRK BLTP1 CENPF GPAM MMP7

Column: IJBM2016-9169371.nxml--Cell_differentiation
Genes (6): TBATA LAMC3 HSF4 SOX21 NANOG CYP24A1

Column: IJBM2016-9169371.nxml--Gene
Genes (42): GPAM PSMD3 ERBB3 PCDHA11 CDX1 MECOM LGI1 RNF7 TBATA SMURF2 PHOSPHO1 EPB41L5 NCKAP1L E2F5 MAPT PTPRC SOX21 FGF1 NOTCH1 PCDHB10 NRXN1 GRIN2A CYP27B1 CD28 ATP6V0A4 PDE3A LUC7L3 KDR AIPL1 ABCB9 JAML COL24A1 NANOG LAMC3 SORBS1 PTPRK BLTP1 CENPF BTK UTRN HSF4 MMP7
